Source: Rummagene, which extracts columns of genes from supplementary tables. Genes are given as human symbols even where the study used another organism, and not in the table's order.

Genes (17): MRE11, PARP1, RPA3, PCNA, RAD50, XRCC5, LIG3, PRKDC, RPA1, ATRIP, XRCC6, LIG1, ATM, RPA2, TP53BP1, XRCC4, XRCC1
Column: 41392_2025_2210_MOESM1_ESM.docx-1-Table_S1_Crotonylated_sties_in_DNA_DSB_repair_proteins_identified_by_LC-MS_MS

Paper: PMC12009988
